Paper: PMC10187438 (part 3 of 3)
Gene lists read by software from the paper's tables and supplementary files (Rummagene). Names were converted to human gene symbols, whatever the organism studied; row order is not kept.

Column: media-1.xlsx-S10_Sensitivity_Males_Only_DMR-geneSymbol
Caption: race/ethnicity, birthweight, gestational age, and age of blood collection were obtained from the CBP (**Supplemental Tables S1**)
Genes (1320): C2CD4C, MB21D2, SPATA31E1, SEMA4A, ACOX3, MCF2L2, SUMF1, ATF7, LRMDA, SLC4A7, NAALADL2, VOPP1, PIEZO2, GAD2, MYT1L, GCA, CCNY, RFX3, PLRG1, ATG4C, ERICH1, CMYA5, NACC2, USP35, ERBB4, GCGR, DDX10, TEX29, NSUN7, CNIH3, FGF12, FAM13C, PPIF, GPC4, TAF9B, KCNC1, MAP2, UNCX, ABCB7, BCHE, BRINP1, ZCWPW2, CDC42EP4, MT1HL1, GSG1L, EBF2, UNC13C, FAIM2, FMN1, CCZ1B, KCTD16, SPICE1, IL1RAPL2, JMJD6, LRRC4B, LMO1, DNAI3, DMRT1, DPP4, PLS3, KCNH5, LRRC20, DTD1, FAM131B, NOSIP, CYBB, ARHGAP10, EMP1, MCMDC2, BCL2L1, BUB3, MAPK8IP2, SLC7A11, UTS2, ANKRD63, PCDH11X, NBL1, PCDH11Y, TFAP2B, MFAP5, GHITM, MYZAP, CDH18, CATSPERE, BANK1, GJA5, GNB1, MCTS1, ERC2, NTRK3, EGFR, EPC2, SBSN, SETX, MCM9, BHLHE23, PLPP3, ZMYND15, SEPTIN11, SH3D19, RASSF3, GPC6, CUX2, PLEKHG1, CD28, PPP4R2, PTGS2, SORCS2, ZNF385D, SLC26A7, SPINK2, VMA22, ESYT2, BRINP3, NDST3, KIF2A, SRSF4, TRIOBP, FUNDC1, COL22A1, LOC112267992, KCNG1, B4GALT5, EGFL6, HGSNAT, ZNF660-ZNF197, ZNF385B, SPRED1, ELMO1, SACK1B, TGIF1, THSD4, PTPRD, STK32C, LYPD6, NCALD, TONSL, KCNG2, ELFN1, PIP4K2A, PYY, AKR1B10, DCDC2C, STARD13, HCK, RASSF1, FRMPD4, MPPED2, SPON1, IGFL1, TOGARAM2, TMEM108, COL18A1, ADH1B, MBNL3, RGSL1, MYL10, RAB25, COL13A1, TMEM178B, IFITM1, MLLT3, INSYN1, CEP112, PPP1R12C, CEP128, EVC2, ARHGEF4, KHDRBS2, HSD17B11, RAB40AL, SPIN3, MGST1, GABRB2, SEMA5A, TP73, PAWR, IGFBP1, RASAL2, NDUFS7, CASP8, SLC22A11, GJE1, TIAM1, NTNG2, ADAM23, FXYD6-FXYD2, COL6A3, STC1, TEAD2, PNOC, HOXC5, SLITRK1, MAS1, PRLHR, ZNF629, NRXN1, EHD1, CLCN2, OR4A47, STON1-GTF2A1L, ARK2C, GRTP1, FZD7, CMTM5, PCLO, SORBS2, ZBTB2, OR13C5, SPRY3, PTPRN2, ZAN, ALPL, TTC6, UBE2O, KLHL36, EIF2S2, CROCC, ARHGEF10L, GPR139, FGR, TMPRSS7, NPY1R, CRIPTO, CD8B, DPP10, LETM1, KRT71, IQSEC1, ZNF385C, FLT1, SPIC, ADGRL4, ADGRL3, SULF2, LAMA1, SMARCA2, FOSL2, PPFIA2, AKAP13, SPEG, CAMK2A, THSD7B, ZNF716, CD247, ACOT11, PRDM9, SPATA6L, LAMB4, SHANK2, PRDM8, MSI2, HEYL, ZWINT, MTMR7, RCC2, OR1D4, ADAMTS6, RNFT2, GPR101, TRPC5, ACE2, FHL1, KIAA1549, LRFN5, DNAH2, HYDIN, SMOC1, DYM, COL4A1, SERPINA3, GLIPR2, CDK14, TPTE, NCR2, ACOXL, DEFB135, XPNPEP2, DZIP1L, PLEKHF1, TMPRSS15, NTRK2, SLITRK2, SEMA5B, SYNGR1, FBXO27, SCRN3, GP2, CSMD1, GCFC2, LUZP2, ERI2, TSGA10, CERS3, DOK5, KDM6A, ADAMTS16, CBFA2T3, MYORG, WDFY4, SPRY4, BTRC, ADHFE1, MPP7, NPHS1, FIBIN, FAM163A, EGR3, SLC6A18, VPS13D, SHISA9, COX18, VAMP7, RPTOR, BCL11B, LINGO2, PDZRN3, DUSP19, TGIF2LX, LAMP3, HMCN1, KLHL32, RIPPLY3, ARHGAP17, XDH, OPTN, OR11H6, MMP17, PABPC5, IGF1R, ARPIN-AP3S2, ASGR2, C1QB, CAMTA1, PGM2, USH1C, TMEM131L, DNAH6, TNFRSF17, MRC2, CNTN3, PPBP, NOS2, RNF157, IL2, SOX5, EFNB1, SGCD, ZC3H12A, PIWIL1, PDE10A, EPHA3, MORF4L1, CCDC73, NRG1, ZMYM2, MAPK10, IGSF10, GRIA3, FLVCR2, SPOCK2, SPATA31A5, TXNL1, OSBPL10, KCNH8, PMS2, ADAP1, DRGX, FAM3D, DMD, FABP4, ANTXR2, AHI1, HHLA2, CDH1, HGD, CYP2E1, RBP3, ZNF521, CCT8L2, SLC5A1, PHACTR3, SACS, KLHL13, UGCG, RFTN2, HDAC8, NRP2, CROT, GDF7, DIAPH2, CRTAC1, MYH8, EFHC2, CADM2, LYG1, DAAM2, LHX8, FAM50B, GPHRB, GRIN2A, ADRB1, FAM133A, ADA2, MID1, WNT5B, MCUR1, DCAF1, TNS4, PACSIN3, OR11H12, TUBB6, FSTL4, CFAP161, MAG, RYR2, SLCO2B1, ALG10, HCRTR2, HABP2, ZNF534, CREB5, TSNARE1, CRLF1, CACNA2D4, CRMP1, CISH, PTPRG, DIS3L2, DGCR2, SCN3B, PTGS1, PRRC2B, GNG13, CYP17A1, OPRM1, RB1, FAT1, DYSF, SND1, STAG1, EMB, MEIS2, ZBTB40, DPF1, EXOC4, OSTN, CEBPA, ANOS1, MOBP, PHF14, CDH3, CPNE8, KLHL26, PALM2AKAP2, TRDN, ACTA1, KCNT1, GADD45A, MYO18B, ADCY2, VPS13B, GPBP1, CPNE2, CEP170B, MYOF, SLC12A6, RRBP1, FASLG, MECOM, PRAG1, NOC4L, METTL22, RPS6KC1, TSHZ2, BTD, OPCML, NRG3, ETV4, UBR4, ATG10, MIB2, TK1, ANKRD30A, CHRDL1, CPXCR1, ST8SIA5, THNSL2, PTPRT, KIF5C, OTOA, ITGAD, ST18, ZMIZ1, SFXN2, TPK1, VAV3, RALYL, CCDC8, TP53I11, NALF1, MAP3K13, SUCLA2, NFIB, H2AC16, PRDM14, TCEAL9, NEBL, RPL39L, ARHGEF38, RAP1GDS1, GALNT8, THRB, ANKRD33, FZD1, MSH2, LMX1B, CFTR, OR9Q1, OR10P1, HTATIP2, PKNOX2, GPM6A, ZNF536, NRXN3, PNLIPRP2, CPPED1, ZMYM1, TXK, BMP7, DICER1, NEK6, GRB2, ZNF44, ACO1, CD180, CIMIP6, PRDM1, RUFY1, CNTN5, COX7B2, ADGRF1, TNKS, ADAMTS4, FSTL5, RND1, KCNIP3, G6PD, LNPK, CFAP61, RAPGEF5, GYPC, FAM180A, NAP1L3, PRKCI, GALNTL6, PREX1, ERV3-1-ZNF117, YES1, KRT7, SUPT3H, CPM, LRRFIP1, DLK1, PRLR, DSCAML1, C16orf82, FYB1, ALKAL1, CNGA2, RALGPS1, TMEM132C, EP400, STAG2, IVL, DOCK1, IFI44L, PRDM15, USP12, MGAT4C, RNF19A, IQCJ-SCHIP1, RPS6KA6, WDR97, RXRA, CSRNP3, DLGAP1, ALCAM, GABRA5, TTC7B, ADARB2, UGT2B28, EDAR, GRIK2, ZHX3, TENM2, LOC107987235, VAV2, STK32B, CSF2RB, ONECUT2, IQCM, CFAP92, ENPP7, EIF3H, OCM2, ANK1, MNDA, TCTN1, PGCKA1, DDO, ZP2, MATN2, SPANXN4, DDR2, MAGI2, AHSP, FANCC, TGM3, HSF2, ZDHHC2, PHYHIPL, PATJ, C11orf87, HDAC4, UBE2E2, HS6ST2, TMED10, POU2AF2, GRAMD1A, NLGN1, SLC52A3, ZMAT5, NUDT19, UPK3A, GPC5, PLCXD3, SGPP2, FIGN, SPART, TVP23C-CDRT4, DTNA, CSNK1G1, TASL, SERPINB2, IL1RAPL1, CDH2, MACROD2, SDK2, TSPAN4, FAM163B, SPANXN1, ASTN2, EPAS1, HHAT, CDH9, RAB3C, TMEM135, PXDNL, FBXW7, SLC25A53, RSPO2, MYO10, GPR143, RAD51B, KRTAP11-1, DPP6, KCNH7, TEAD3, OR1M1, TRPC6, ROBO1, DIDO1, NOX4, SMARCC1, RYR3, EIF2B2, CHMP4B, CLRN2, AGXT, CYTL1, ADTRP, PBX3, TPGS1, CHN2, CXCR4, PKIB, ACVR1, TSPY10, TMTC1, IDS, CPXM2, HTT, CDC42BPB, ZNG1E, OR5H15, NHSL1, ZDHHC19, SKI, ARFGAP3, FGF13, OPTC, TBC1D16, TASOR2, LRRC3B, WASF2, ARPP21, DNTT, PROC, ZNF804A, APLP2, PLXDC2, B3GNT7, GSG1L2, VSTM2A, RIMS2, SEMA3E, EPHA6, LARGE2, HSD17B4, LOC400499, LRRC4C, TRAPPC9, AKAP6, SI, SELENOK, KCNS3, CCSER2, PAX5, TENM4, DOCK3, LDLRAD3, GRAP2, KSR2, CDH22, GNG7, ARHGAP44, GALNT10, UTY, RIN3, SMAD9, XPO1, EHBP1L1, RTL6, TACC2, CROCC2, SOX14, ATF7IP, PPP1R3A, CDH10, FRMD4A, KRT72, SLAMF8, STOX2, PLXNA2, SLCO1A2, BCKDHA, CSNK1G3, B3GLCT, RAE1, PHF3, BCAR1, BNIP3, TMPRSS12, B3GALNT2, COL4A6, MAP3K21, GSE1, TBX15, OPHN1, HAPLN1, KLHDC7B, DCDC1, AKR1C4, SLC22A23, STX3, CFAP43, SPINDOC, TRIM48, TMEM170B, PDGFRA, VWA3B, TDRD15, DDX60L, HCN1, GAGE10, SC5D, HMX1, GMDS, CACNA1I, UBLCP1, PDGFA, DNAI2, MAP3K7, GNA11, PRKCA, SLC1A3, ELK3, PARD3, RGPD3, TIGAR, CDYL2, KCNJ2, ATP5MC3, TEX11, PAH, PRKCB, CDH12, DUSP4, BNIP3L, ENOX2, ITSN2, PDZD8, TAFA4, AHRR, KLF8, LRRC8D, SPAG16, PAK3, CBY2, SAYSD1, HSPA4, LAMB2, WWOX, RCOR3, KCNAB2, FOXN3, SLIT3, CMIP, NXPE2, CRIM1, CCDC59, FAM9A, SRRM4, TNIP1, ZNF462, CD9, ARL6IP1, CCL20, MAGED2, BAZ1A, MUC12, FBXO31, PFN2, DNAJB13, KLHL29, ADGRG2, FOXJ2, CXCL12, FILIP1, CABP7, GSTA4, MTMR8, CACNA2D1, PTCH1, SFTPA2, OR2B6, CARD14, UNC5C, SGCZ, CDCP1, CMKLR1, DPYSL2, RAB38, PXDN, RPH3A, WDR26, BTNL9, IL17RE, FMNL2, TMEM63C, FBRSL1, WDR72, RUNX3, DUSP21, HECTD2, LSAMP, IRF4, AGBL1, GCNT4, GPD2, ATG16L1, ZRANB3, GREB1, ANKRD62, TMEM89, CUX1, ZNF85, ARHGAP12, CRTC1, CARD11, DKK2, FBLN1, FERD3L, OR4D10, RAI2, DYNC1I1, SDC3, OAT, SV2C, MYBPC2, LMBRD1, SCARB1, ACCS, TBC1D1, CNTNAP2, NELL1, TNR, ABI3BP, CHRNA4, CDH8, ETV6, OR4D6, F9, GATA5, SLCO4C1, TNFSF4, MBL2, FOXI3, OR52W1, ADGRV1, AGMO, ATP2C2, LRATD1, XRCC4, BBS9, RFTN1, FBXO2, CX3CL1, CGNL1, PRR16, PTPRA, OR5AK2, CYYR1, CDK5RAP2, CELF1, KIAA0930, LDB2, HSPA12A, LRP1B, TOMM7, TF, RIMBP2, ITFG2, SAMD12, FOXL1, CCDC6, SLC12A1, ITPRID1, SVIL, EBF4, TLR5, POTEA, MYL9, CMTM8, PFKP, PACRG, RRAD, RHCG, PCDH10, GBA3, GABRG1, USH1G, FOXK1, EDA2R, EPHB2, HRH2, EYS, EGFLAM, KIZ, CCDC62, WDR25, PLA2G12B, ZNF608, SERPINB6, ZNRF3, ANKS1A, POTEG, LAMC1, YTHDC2, MYO1H, PTPN21, PALLD, VRK2, RAI14, SATB1, SPATA3, TACSTD2, EEIG1, VCX3A, GABRG3, BAHCC1, GNMT, PCDH15, ZC4H2, DNAH5, SPATA7, EFNA5, TRIM2, PABPC4L, WBP2NL, SMO, TMEM44, APBB2, NPR2, AP5S1, ALK, PRSS56, CBLN2, KCNJ3, GAS6, KRT32, CTH, TECRL, GRM8, NDUFAF6, LMTK1, DNAH1, ZNF232, NDNF, SHISA6, MCEE, ATP2B4, OR5H6, GALNT17, NUFIP1, GRID2, SYT9, SCN8A, ADGRL1, DOK6, VAC14, CPE, TMPO, ABLIM1, CTBP2, SERPING1, CTXND1, MALRD1, SMTNL2, OR10G6, HAUS7, BCL2, ANXA10, XYLT1, LRFN2, AFDN, SBK2, ALDH1L2, CFAP54, PARVA, PDGFB, CSMD3, KIF1B, FAM153A, ZNF596, LAMA3, RAD23B, RBM38, RNF213, NPAS3, PLA2G4D, FAM178B, NF2, SMIM35, MGAT4D, ROBO2, ORC5, TMC7, SDK1, REG3G, KCND2, C7orf57, MAT2B, BCAS3, ETF1, SLC51B, YWHAG, RXFP2, SP3, ALPG, NOXO1, STAT3, NELFB, AKAP4, MOB3B, APC2, C4orf50, IBA57, TAFA5, SLC35F5, HTR2C, SYVN1, TRPS1, NNT, GLDC, CACNA1A, SH3GLB2, GRIN2B, IL2RA, MTA3, KBTBD2, PANX2, LONRF3, BICDL1, CNBD1, NEUROD4, SLC9D1, DCC, SMIM13, FERMT1, NKAIN1, ZNF385A, AMPH, GSTA2, TFAP2C, NXPH2, OR1C1, ADAM12, LMNA, COL5A1, RHPN2, SH3TC1, NPTX2, RBFOX1, PPP1R17, NLRP8, CNTNAP5, RGS6, SATL1, ROR1, GPR55, ITGA2, OR2B11, NEURL3, MYRFL, RBMXL2, ENTPD1, PLCL1, KLHL25, VIPR2, TCF7L2, TMEM52B, FLT3, SPATA22, LARS2, CTNNA2, A4GALT, SLC24A3, CACNA2D3, MICALL2, AGAP1, LRP3, ADAM22, TLR6, SIPA1L2, FGF3, SAMD11, SMIM10L2A, LSP1, SLC16A7, TMEM183A, TMEM132D, MAP2K1, ZNF735, ANKMY1, TMEM47, ZFHX3, SATB2, SLC12A8, C6orf89, TENM3, ARHGAP42, PTPRS, ENTREP2, ADAMTS18, DAB1, SHC3, KCNIP4, TENM1, RCOR2, ACTL7B, CLEC2L, MCF2, SHTN1, DUSP22, LIMCH1, MYOZ3, RHOH, FBN2, NCOR2, PRKN, IRF2, IZUMO2, KIF13B, CD300E, SWT1, HELZ2, MRPS22, KCNK9, SCUBE1, SLC2A9, ADGRD1, TLR7, AMOTL1, ATP9A, DCLK1, VNN1, TCF12, ADAMTS3, AFF2, FARP1, VAPA, IYD, TMTC2, PGLYRP4, ZEB2, BNC2, PLEKHA1, DUSP6, ZNF280C, SMYD3, CLSTN3, CCSER1, SASH1, MON1B, PKD1L1, BICC1, UBE2NL, CCDC7, SEMA3A, KHDC1, DMRTB1, PTPRJ, ANO3, TRPM3, TMEM278, RBPMS, YIPF7, CLIP4, CD300LF, BDKRB2, CTNND2, ADAM29, CAAP1, OR5D18, RFPL2, ZNF704, OLAH, MDGA2, CCN4, IL36R, POU6F2, AUTS2, CENPF, MSR1, NFATC2, FAM193A, PCSK5, RFX6, PMAIP1, B3GAT1, TAPBPL, ROR2, NLGN4Y, KCNV1, OR4C46, UNC93A, COL19A1, CARHSP1, EML1, GRIK3, FAM107B, LARGE1, NFKBIE, DCDC2, CPNE4, ANKRD60, EML6, FBXO4, MFHAS1, MPO, ATPSCKMT, PGK1, FOXP1, EVI5L, ASH2L, ADCY5, NRCAM, TCERG1L, NCOA1, CHD5, FYCO1, FIGNL2, EMC2, FAAH2, DHRS7C, DNAH9, RAB34, KCNT2, HS1BP3, CACNA1C, ALX4, RUNDC3B, LRRC8A, SLITRK6, RPS4Y1, MAEA, QSOX2, AXL, ATCAY, OGDHL, KCNJ18, CCDC85C, SARDH, HHEX, VSX1, RAD50, LAMP2, ANKRD55

Column: media-1.xlsx-S11_Machine_Learning_DMRs-Unnamed_9
Caption: race/ethnicity, birthweight, gestational age, and age of blood collection were obtained from the CBP (**Supplemental Tables S1**)
Genes (28): CAMTA1, CNTNAP4, COL4A6, DCAF1, CDH22, MFHAS1, GRIK3, SPATA6L, LDB2, ETV5, PAPSS2, RAB3IL1, DIDO1, FUNDC1, B3GALNT2, MEIS2, BRINP3, SHISA6, NPR2, INPP5A, SYT9, LARGE2, CWH43, GALNT2, RIMS2, IGF1R, ERCC4, GRIA4
